Paper: PMC4829857
Source: Rummagene, which extracts columns of genes from supplementary tables. Genes are given as human symbols even where the study used another organism, and not in the table's order.

Column: srep24329-s3.xls-Sheet1-Unnamed_15
Caption: Supplementary Table S5
Genes (98): A2M, APOE, ALDOA, C7, THBS4, APOB, NME2, C5, AMY2A, CFB, MFAP4, CKM, PRSS2, C1QC, C3, CHIA, LRG1, APOC1, CA13, C9, C8G, GAPDH, PROC, ENO3, C2, HLA-A, SERPINF2, LDHA, CRP, C8B, F10, GC, VTN, ITIH3, KNG1, AMBP, C1QA, FN1, FGG, ITIH4, COMTD1, ITIH2, HBE1, ITLN1, QSOX1, SERPINA1, LUM, APOA1, CES1, LCN15, SERPINC1, SERPINA7, SERPINA10, APOC2, CP, F5, SERPING1, FGA, PVALB, CPN2, BCKDHB, MASP2, HPX, C6, APOM, PLG, FGB, APOA4, ITGAE, PGK1, CETP, C8A, CFI, GSTM3, PTGDS, FETUB, HABP2, C4B, APOA2, CFP, SERPIND1, TF, KRT8, AGT, VMO1, AHSG, PTX3, RBP4, MB, AK1, SHBG, CFD, HBZ, F2, SOD3, ACTG1, SERPINA9, CFH

Column: srep24329-s1.xls-Sheet1-Unnamed_22
Caption: Supplementary Table S1
Genes (397): ABCA5, GPATCH8, HABP2, GLS, TMSB4X, ITPA, HAUS6, SCARF1, AHSG, MYCBP2, LAMA5, SPATA18, KRR1, ZBTB26, SMURF2, C4B, GC, ENO3, ACBD6, PLOD3, DHODH, DDX59, SERPINA1, PTGDS, TNNC2, AMMECR1, SERPINA10, TMCO1, ACACB, ECPAS, AK1, NODAL, RYR2, BCO1, CD22, F10, HMMR, NLRC5, MYO7A, IFIT5, GOT1, C1RL, COMTD1, TBC1D31, RAB35, NPC1L1, PROC, C9, BMP1, CFD, AP3S1, MAP9, NCOA2, A2M, CES1, ANTXR2, ZNF729, KPNA2, FN1, C6, CP, RNF40, ESCO1, CFI, F5, DNALI1, ARHGEF9, PRSS16, EFCC1, ENPP2, DPYS, SERPINA7, RELB, CETP, CHUK, CFH, PSMD1, ERCC6, ABCC4, FBXL18, ZNF142, PVALB, ACTA1, OTULIN, C4A, GMPS, CFB, CEP76, EBI3, ACTG1, FGA, ZC3H12B, EEF1A1, MT-ND1, MFAP4, RBP4, MARK1, ANXA6, GFM2, OGDHL, CYP1B1, L3MBTL2, CALHM2, NFS1, CBR1, CCDC93, SCN5A, APBB2, FGFR2, SBNO2, NEURL1, DIP2C, MACIR, MCL1, FETUB, HLA-A, FHIP2A, STRBP, MAPK11, FZD3, XPO5, ERC1, NSUN2, S100A4, ZNF143, EXOC3L1, FMN1, SERPING1, MYL1, STOML3, KDM4B, PLS1, PHGDH, PBXIP1, RGS9, INSYN2A, PLS3, DNAI1, RNF220, TUBA4A, CFAP410, PAIP1, FHOD3, THBS4, HPX, SOD3, RIMBP2, HBZ, CYP2J2, AMBP, DNAL1, PLEKHS1, SLC52A2, MPG, GSE1, POLE4, PLK4, VASH2, CBFA2T2, MASP2, AGT, NTRK2, TTLL7, ATP2B3, ATP7A, C7, PCLO, LSS, ILF3, ATAD2B, UBA7, ARMC1, GAPDH, ALDOB, TRIM46, CCT4, ITPRID1, FGB, LACTBL1, ABHD11, KANK1, UBTF, NCKAP5L, TSG101, MINPP1, ARFGEF2, ARID3B, NBEAL2, ART4, CDH15, PRSS2, GPR161, INCENP, SH2D3C, COL1A1, C8B, AFG1L, FHDC1, CLU, CEP72, YTHDC2, REV3L, ALDOA, NET1, APOE, C8G, TCN2, MIOS, ITLN1, PGAM2, CENPF, F11R, SERPINC1, ANKRD27, PDE4DIP, MRC2, DLG1, ERBIN, C6orf58, EIF2AK4, ORC1, SERPINF1, ITGAV, CFP, GPX3, HBE1, TXNRD3, USP19, AMY2A, SERPIND1, TP53, C8A, CELSR3, B2M, USH1G, VMO1, CPZ, RAD1, FAM169A, PTPRQ, VPS13C, ATM, KIF20B, MB, HELZ2, LAMC1, ZBTB17, TTI2, BCL9L, LRRIQ1, SETD1A, F2, GLB1L2, WHAMM, MYOC, RGS13, TF, APOA1, LGALS3BP, SULT6B1, LDHA, TDRD6, PHF20, CAMK1D, APOC1, VCL, ALPK2, PKD1, DIO3, ICAM1, TUFM, DYNLRB1, CDC42, APOM, CTU2, NEK1, DCLRE1C, PRDX2, GRAMD1B, SPOUT1, KNG1, FSD1, ASXL2, NME2, CPN2, CPNE7, PLEKHA2, CRP, LIMD1, ABCA1, SHBG, OCIAD1, APOB, FGG, BAZ1B, CDH24, NRDC, MDH1, ITIH2, SERPINA9, WNT9A, CTNND2, KRT18, RBPMS2, ST8SIA4, TOR4A, ARHGEF10, ASH2L, F9, APOA4, BIN3, ATP6V1C2, FGD4, SLC29A4, PHIP, BCAR3, EIF3E, CCPG1, MEAK7, GTF3A, C1QA, SNX18, ADAMTS1, DTX4, SHD, TIMM44, TPI1, OSTM1, THAP5, VTN, EXOC6, STRADA, UACA, PLCD1, SPINT1, CA13, C1QC, RAB11FIP1, SLC13A5, ROCK2, SERPINF2, PMP2, IGSF21, LCN15, FGF22, CKM, WRN, CRY2, KRT5, PKD1L2, SLC15A4, ALDH1A2, C3, LRRC8D, SLC20A1, ITIH4, SLX4IP, GLG1, ITIH3, OGT, SHANK2, SAMD4A, THSD7B, COL28A1, PGM1, KIF5B, ACAA1, VSIG10, LUM, WASHC4, LRG1, GZMK, ITGB1, KMT2C, PCNX1, IGFALS, MCM9, GPD1, ZC3H13, RIOK3, PGK1, HEPACAM, MAP1A, QSOX1, FAM47E, DHX38, POGZ, CHRNA6, KDM5A, EP300, ANKS1B, HECW1, SHCBP1, F13A1, PCDH19, ACVR1B, ASAP1

Column: srep24329.nxml--HUMAN_Homolog
Caption: proteins were obtained based on two criteria: p < 0.05 and FC > 2 (**Table 2**)  Gender-biased proteins (p < 0.05, fold change >2 or <−2) in zebrafish plasmaVMO1APOEPGK1BCKDHBKRT8CKMAPOBNME2RBP4APOC2APOA4CES1SERPINA1SERPINA9SHBGC4A/C4BMB
Genes (16): MB, KRT8, APOA4, VMO1, NME2, APOE, CES1, RBP4, CKM, SERPINA9, SHBG, PGK1, APOB, APOC2, SERPINA1, BCKDHB

Column: srep24329-s2.xls-Sheet1-Unnamed_21
Caption: Supplementary Table S2
Genes (363): FHDC1, TJP2, PAK6, PIH1D2, KDM5A, GLIPR1L1, DHX38, DNMBP, PMP2, THBS4, C8B, GPX3, C3, ABCD2, ATXN1L, CRYBB3, PTX3, FYCO1, QSOX1, KLK8, CYP2J2, CFD, GRAMD1B, SERPINF1, RAB22A, MTCL1, C4B, ABCA5, SERPIND1, LRG1, LAMA4, BRWD1, FRG1, APOE, ADCY9, DDC, APOM, ACTG1, GC, PLTP, PRKCSH, PROC, KNG1, ENO3, NDST2, HABP2, SERPINA7, NME2, C6, MB, NET1, GJA4, PLB1, OSTM1, SERPINA10, WHR1, MYL1, PAQR5, GAPDH, CCDC106, PSME4, GTF3A, MED16, PRSS2, TPI1, PTGDS, HECW2, F10, LGALS3BP, LAMA5, SULT6B1, ANTXR2, BEGAIN, FHIP2A, GRIN2D, A2M, RBP4, CCPG1, CEP76, OMA1, WNT7B, MARK3, PTPRT, UBA7, CWC22, ZZEF1, C4A, CRP, CCDC61, ITGB1, RAB11FIP1, CLU, KRT8, TIAM1, NAV2, AMY2A, CDH24, AK1, TOP3A, HEPACAM, MBL2, TRIM8, MYO1H, SLC15A4, BGLAP, PIP4P1, CPZ, CETP, ACTA1, SLC25A51, DIDO1, CAT, PLD1, AHSG, PGK1, MEAK7, ZMYM1, CFH, HLA-A, KIF20B, PLG, PTPRQ, ITGAV, EGFR, ITIH4, PRKCH, CPB2, CFB, APOB, TEKT4, ALDOB, F11R, BIN3, CHRD, LCK, PVALB, USP31, ARHGEF11, PGLYRP2, LRIF1, CKM, CPS1, GART, SRSF12, MST1, HOXD13, CFHR4, IGFALS, LCN15, MYCBP2, TSC2, HTRA2, SLC52A2, TELO2, PLXDC2, CPN1, OTULIN, TTI1, BCL9L, RBP3, C2, C1QC, C5, F13A1, LSR, GSTM3, C9, TBX20, FAAP100, DNAJC7, PRDX2, C7, CCDC88B, SLC20A1, KLHL36, COL12A1, ARHGEF7, PRKG2, CPN2, TEX30, ZNF644, GGCT, ATAD2B, KIF13B, FRMPD2, TUBA1B, SCN2A, ARHGEF9, NECAB1, STAG1, INSL3, PGM1, APOA1, TATDN2, CRACR2B, PPP1R15B, PIAS1, NPEPPS, FAM169A, SPAM1, C1RL, FN1, WRAP73, TRAPPC9, TP73, SERPINF2, ACLY, KIF21A, B2M, MYH14, S100A4, BAZ1B, CLCN1, CES1, CHIA, EBI3, CA13, SHBG, PGAM2, DUS2, SHCBP1, COP1, DNAAF9, ALDOA, DECR1, GRM3, HEATR1, ZBTB48, TP53, TF, GPC1, TSR1, FBXW7, NUDT19, ALDH1A2, VMO1, COMTD1, LRSAM1, DDX24, PPIA, KCTD16, CBR1, MYBPC3, ENPP2, HBZ, SENP7, ITPA, TMSB4X, GULP1, HPX, XPNPEP3, SERPINC1, MDH1, CFP, CDT1, FGG, BAIAP3, LCAT, PCNT, MSMB, POLE4, YWHAZ, NELFB, KDM4C, MASP2, LRRIQ3, MFAP4, UBTF, HBE1, CNTLN, SERPINA9, ITIH3, B3GNT5, ALDH9A1, TUFT1, GCG, TTI2, SMURF2, QDPR, RHOBTB2, HPR, F2, CEP63, LPL, NWD2, TACC2, ANKDD1A, ZNF143, SERPING1, ACAA1, AGT, SCG3, PREPL, VTN, CTC1, ST8SIA1, FGA, CIT, KLHL41, NSF, RPRD2, TRIM46, PIP5K1C, SPG11, ERAP1, CFI, C1QA, CDC42, GOT1, ZNF729, NUP160, C8G, FETUB, LUM, GZMK, CRTAC1, HCN1, EEF2, ITLN1, INCENP, SPINT1, CDR2L, MPP3, CP, FGD4, SYTL5, SEMA5B, GLG1, DHRS13, VEZF1, LSS, APOC1, TBC1D4, DNALI1, PEX2, PDGFB, AMBP, ATM, GPATCH8, F9, FGB, HSPA9, VPS13C, MINPP1, ANKRD13C, APOA4, SERPINA1, P2RY6, FABP3, LDHB, F5, PRDM15, FNIP2, PLK4, SUV39H1, SOD3, RIPK1, ADCY1, TCN2, ITIH2, C8A, AGO1, MRPL13
